Gene lists read by software from the paper's tables and supplementary files (Rummagene). Names were converted to human gene symbols, whatever the organism studied; row order is not kept.

Genes (150): GRHPR, EEF1A1, KRT2, EPHX1, HSPG2, EGF, ZMYND19, SMC3, PSMC3, SET, TUBA1A, PDE9A, ATP5PF, SIRT2, MDH1, LMNB2, FGG, DCN, NSFL1C, FN1, UGDH, LMNA, ASPSCR1, PKM, AREG, TALDO1, KRT9, TUBB, HNRNPA3, SERPINA1, SERPINH1, PDIA6, FLT4, SPARC, MAK, ADAMTS15, ALDH8A1, GSTA1, PLGLB1, FGA, SDF2, HYOU1, DHRS4, NGF, ZP4, RCN1, SRP9, COL15A1, TPM2, C7, RBP1, C8G, PHB2, FSCN1, FLOT1, AZGP1, ST3GAL3, PGRMC1, PPIA, LAMA2, RBP4, F13B, CPT1A, FKBP3, FKBP5, KRT1, CCT3, ANXA5, PEBP1, ALB, NDUFA10, C1R, AGT, SOD3, COL1A2, HSP90B1, MDH2, MAT2B, APOA1, MYDGF, PA2G4, A1BG, P4HB, FUBP1, ACTR1B, GANAB, CFP, SERPINC1, VDAC1, COL5A1, DDAH1, AMH, KHSRP, IL12A, TAGLN2, C1QBP, DRAM2, S100A13, NAGLU, C1QA, PLG, CPQ, APP, SPTLC2, NT5C, CAMK2B, BDNF, EDARADD, SDC4, NME2, DRP2, EIF2B3, HSPD1, F2, DBP, KNG1, CCT8, ANXA6, IL6ST, SCUBE1, CAPG, CAVIN1, DPYSL3, GSTO1, AK3, PRKCSH, AMBP, ACO2, CALM1, CPN1, GSTM2, TTR, HSPA5, HNRNPA1, GNB1, YWHAE, TNFAIP6, OLFML3, ANXA11, CALR, ZFYVE19, LNPEP, AKR1C2, VEGFA, PSMB8, LYVE1, ACADSB, GC, PSMC6, OGN
Column: 40199_2021_413_MOESM2_ESM.xlsx-Supplementary_Table_S1-Supplementary_Table_S1-_Up_Down-regulated_proteins_are_represented_below_The_references_are_following_below_the_table
Caption: current study, we extracted data from 16 proteomics papers available in PCOSBase (Supplementary Table **S1**)  Supplementary file2 (XLSX 535 KB)

Genes (21): SLC2A1, DRD2, AMY2A, HBA1, PPARGC1A, ADIPOQ, SI, NPY, SQSTM1, SLC2A4, SLC5A4, TNF, MGAM, AMY1B, FASN, SLC3A1, CCL2, GAA, LEP, GCG, CYP2E1
Column: 40199_2021_413_MOESM2_ESM.xlsx-Supplementary_Table_S2-Supplementary_Table_S2-The_drug-related_Proteins_retrieved_by_STITCH_and_CTD_databases
Caption: current study, we extracted data from 16 proteomics papers available in PCOSBase (Supplementary Table **S1**)  Supplementary file2 (XLSX 535 KB)

Genes (53): CYP19A1, MYB, TFPI, PRL, F5, PDZK1, SHBG, PRSS23, OLFM1, ITGB3, SGK3, SSBP2, DKK1, PRKCE, SIAH2, LHB, NMRK1, AR, TFAP2C, FSHB, CCNG2, SMOX, SGK1, MAN1B1, SIGMAR1, EGR3, RET, CYP3A4, CCND1, PGR, RBBP8, PTGES, CXCL12, MYBL1, FOXC1, GNRH1, ESR1, ESR2, TFAP2A, SVIL, ABHD2, IHH, ID3, EFNA1, CA12, EBP, PIK3R3, KYNU, NR1I2, RCL1, F3, LIF, JAK2
Column: 40199_2021_413_MOESM2_ESM.xlsx-Supplementary_Table_S2-Unnamed_1
Caption: current study, we extracted data from 16 proteomics papers available in PCOSBase (Supplementary Table **S1**)  Supplementary file2 (XLSX 535 KB)

Genes (55): PECAM1, BMP2, TGFB1, EIF4EBP1, ANGPT2, CYP2A6, CDKN1A, IGF1R, AR, MMP9, GJA1, LIFR, LHB, GNRHR, GRB2, EPAS1, VEGFA, PGR, CYCS, CYP3A4, ANGPT4, MAP2K1, MAPK3, RB1, CYP19A1, RPS6KA1, LIF, RELA, FSHB, DKK1, RAF1, MAP2K2, SHC1, CYP51A1, NFE2L2, MKI67, ERBB2, CCND1, IL10, RPS6, SLC22A2, TNF, GSR, MTOR, HMOX1, FAT4, MMP2, CCND2, ESR2, ESR1, MYC, MAPK1, TERT, FGF22, ELK1
Column: 40199_2021_413_MOESM2_ESM.xlsx-Supplementary_Table_S2-Unnamed_2
Caption: current study, we extracted data from 16 proteomics papers available in PCOSBase (Supplementary Table **S1**)  Supplementary file2 (XLSX 535 KB)

Genes (548): PDK1, SLC1A4, TXNRD1, SLC2A2, TLR2, FOXO1, FAAP20, HRH2, SLC3A2, EDA2R, HOOK2, AIFM2, SKP2, ABCB1, FIS1, AMBP, CCNE1, CCL24, TNFSF12, PARP1, CYP17A1, CRP, CTSC, FOXA2, CDC20, IRS1, IL13, TLR3, GMPR, PIK3R1, CCNG2, CYP1A2, DLGAP5, PLIN2, JKAMP, SREBF1, FASN, HMGCR, GPT, ELF4, TNFRSF25, CASP5, EGR1, SP4, ALDOA, DPP9, NFKB1, PRDM1, CDK6, CREB3L2, MAPK9, CCR2, TRPC1, CERS5, MRC1, ICAM1, WARS1, PANK1, GPAT3, RXRA, VDR, RAB33A, GADD45A, MMP9, IL6, VARS1, H2AX, AVEN, AGER, TPCN1, RND1, AKT1, ENO2, BCL2, VPS53, DUSP22, MMP19, NOS2, TRAFD1, EIF1, SEPHS2, SORL1, SLC47A2, PDRG1, PPP4R2, MEF2C, ACSL1, INSIG2, RAD51C, AARS1, XPC, PDLIM1, NQO1, EFNA1, MMP14, PRKAA1, MEF2D, TP53INP1, ESRRA, HIF1A, IGF1, MTDH, SRR, CASP14, PTEN, FBXO30, POLR3F, NFKBIA, CTH, XBP1, PPM1D, CYP11A1, SULF2, TFAM, NOS1, SLC6A6, NRF1, ACHE, CDK1, MTOR, KRT19, LINGO3, MFN2, DDIT3, SELENOP, ARL1, NR1I3, TLR7, CASP3, SDF2L1, UCP2, UAP1L1, RETN, POU5F1, TNFRSF1A, ATF4, JUND, CCDC90B, KLF15, RUNX2, CDKN1B, EDN1, MEF2A, PLAAT2, HMOX1, INSR, GPHN, AK3, PHLDA3, MEF2B, MAPK14, LCE1D, CFD, SP3, TRADD, MCTP2, PTGS2, DHX9, NOD1, SP1, APAF1, GCG, ATM, PRKCB, MYD88, SLC25A37, CDC16, TIPARP, DHX37, CASP7, FAS, PDE8A, PPARG, SIRT3, ATF3, SON, BAG1, SLC2A4, AKT2, PRKAB2, BTG2, PHGDH, SAT1, SERPINC1, CYP2E1, MYC, SCAMP1, MAN1A2, NCOA1, USP3, GSTP1, TLR5, VWF, NARS1, PIAS2, EQTN, ABCB11, EPRS1, IL17RB, FBP1, SIK1, CKAP2, SLC15A1, LEP, MAP4K2, GLS, GSPT1, INSIG1, ARG1, CDC25A, FN1, NFKB2, SIVA1, APEX1, RHOBTB1, SLCO2B1, OGA, FUT4, ATP2A2, MAPK1, MAP3K2, ABHD4, IFNG, CTTN, MIMS1, CYBA, LCN2, NEDD9, PYGL, PPP1R15A, GCLC, CACNA1D, CMBL, SST, PRDX2, GSTA1, LARS1, OPA1, ADIPOQ, HSPA5, AGT, KRT80, ACTA2, BCAR3, SLC22A1, SREBF2, IRF5, SARS1, CCNB1, SLC22A2, CXCL8, WWC2, FKBP1A, FOS, RO60, DUSP4, IRF3, ELK4, CTTNBP2NL, HEATR6, BAD, RIPK2, ABCB6, RNASEL, PRKCA, SQSTM1, GSR, PNPLA6, CHEK2, SIRT7, TGFB1, PLAT, CD14, IKBKB, GPNMB, BHLHE40, DDX24, MT-CO1, PDHA1, SLC7A11, PRKCZ, CDIP1, TRIM21, IL1RN, RRM2B, ST3GAL2, IGFBP1, OSGIN1, ME1, CDK2, H1-2, DENR, EIF2S2, ASNS, SCD, ATOSA, RUNX1, RLF, MAP3K7, YARS1, NR1I2, SFN, GSK3B, CCL7, NAGLU, PPFIBP1, CEBPA, LMNA, ABCG5, JUN, TNF, APPL1, NR0B2, PRL, CCND2, TNFRSF9, UBE2B, SLC47A1, OGG1, TSPAN12, TXNIP, NR3C1, EIF4EBP1, NMUR1, SLC7A1, VEGFB, TAF15, STRBP, MAP2K3, LCORL, CYP1B1, G6PC1, PPARGC1A, METTL22, CASP1, UNKL, NRAS, CCNC, BMF, NTPCR, RNF121, EIF3C, PMM2, GBE1, TIMP3, CDC34, SRD5A3, DDIT4, RAF1, GCLM, SIRT1, PRKAA2, TNFRSF10A, EP400, CDK5R1, PYCR1, SLC12A8, ACACB, IL1B, MSC, NOS3, TLR8, FBXO22, NPHS1, SOD2, BCL2L1, ITGB1, NFE2L2, GOT1, LMCD1, PTPN1, AGRN, CXCL2, CASP4, DNMBP, SERPINE1, HRAS, RPS6, LDLR, RFFL, HNRNPK, MAPK10, ABCC2, STK11, CBY1, DPEP1, UBE2G2, CDKN1A, FLVCR2, TLR1, PON1, RBP4, LTN1, ARPC5L, NCAPD2, SLC16A6, TNFRSF21, IFNA1, ABL1, PGM2, IGF2, INS, NAMPT, TDO2, NINJ1, CYP1A1, SESN1, TALDO1, DNAJB9, PRC1, E2F4, DFFA, ITPR2, CASP8, CCNB2, CCNG1, FGF1, PILRA, SLCO1A2, CCND1, ANGPTL4, CAT, PDK4, SLC29A4, FABP2, FSHB, AHR, SESN2, STAR, ADIPOR1, FABP3, RPS6KB1, HNF4A, BRD2, DUSP5, MYZAP, MDM2, ESR2, PDIA5, GDF15, FECH, MED29, RAB5A, DGKA, CCNF, GSN, SLC22A3, TNFAIP8, FAM32A, TIMM17B, AEN, PIDD1, ZBTB21, SLC6A9, SIRT2, TLR6, SLC7A5, RND3, AIFM1, SLC25A20, BCAT2, CHEK1, PPAN, MYH6, BNIP3, CPT1A, DDX17, TLR4, SETX, CARS1, ACACA, MAPK3, CYP3A4, ABCC9, TRAF4, KEAP1, MYH7, IL15RA, ARFGEF2, TNFRSF10B, SPSB1, HAVCR1, DNM1L, OLR1, MMP2, HTATIP2, TP53, ESR1, TAOK1, TRAF3, CCL2, ABCC5, DAPK1, CST3, AK4, SERTAD1, CDK4, ACTN1, MPO, ORAI3, TFE3, MAFG, FGR, VNN1, PPARA, ELOVL6, IGF1R, SIRT5, IGF2R, TRIM39, VEGFA, BAX, CYP7A1, CYP27B1, ACLY, SIRT4, IRF7, RELA, ARHGEF10, PCK1, AURKB, PDX1, NPPA, RSL1D1, HERC3, PODXL, IARS1, NIN, CYP19A1, CD40LG, ISCU, ABCC3, PIR, ATP5MC2, KRAS, CTDP1, ALDH18A1, CDK8, CPTP, ATR, MMP10, SIAH2, PMEPA1, ABCB9, GCNT3, TRAF2, CDK7, DIABLO
Column: 40199_2021_413_MOESM2_ESM.xlsx-Supplementary_Table_S2-Unnamed_3
Caption: current study, we extracted data from 16 proteomics papers available in PCOSBase (Supplementary Table **S1**)  Supplementary file2 (XLSX 535 KB)

Genes (680): CHP2, NPHS1, CNRIP1, SLC6A17, SCN7A, PROK2, PCK1, RUNX1T1, LHFPL4, PCSK9, SRPX, LEPR, SLCO4C1, GPM6A, LMAN1L, PPARG, PRKG1, NR4A3, TMEM252, SOX8, GUCY1A1, CRP, MYLK, CACNA1S, SLC2A14, FAM13A, NEGR1, KLHL40, RPUSD2, PHGR1, LRRN3, LIPG, COL6A5, CCNE1, TRDN, BAX, DRD1, UGT1A1, CCDC159, PHETA2, AIFM3, ADCY5, MAOB, HECW1, SOWAHC, TNFRSF11B, FABP4, FBLN7, HHIP, DNAH8, CCL11, OPTC, KANK4, RETN, CPXM1, ACOD1, NKAIN3, ZPBP, APOC1, SBSPON, KLF5, ANK1, CACNA2D3, CYBA, KLHL41, MYBPC1, SPRR2G, SRL, CFD, VASN, ANO5, FABP3, SH2D7, LIPN, CKMT2, PHACTR1, GALNT9, GOT1L1, IL18, SPEG, DDAH1, CXCL5, DIO2, SLC6A15, SCARB1, CHRNA1, WNT2B, FILIP1, IL6, APOC3, SBK3, MYL9, LCE1F, FAM171B, FOXN4, KCND3, IRAG1, SLC2A4, HSPA12B, TARM1, LRRC3B, IL24, MYH4, SFTPA1, GPR84, PPARA, KY, MYOT, PLIN4, GRM4, MYF6, SLC2A6, HMGCR, FGF21, CLEC14A, NDRG1, SLTM, EGF, SCN4A, PRR32, SFRP4, PPP1R3A, PERM1, ANGPT2, EPYC, LITAF, SLIT1, APP, CCL3L3, TAGLN, GPT, MYL11, UBE2U, SLCO1B1, ICAM3, PTGFR, RDH10, CTNNB1, KRT20, ID2, LARP6, USP13, ITGAV, CEBPA, CDC20B, FHL1, OLFML1, SCGB3A2, RGCC, NAALAD2, SLC4A5, RYR1, CYP17A1, ACTG2, WFDC13, SH2D5, UMPS, FBXL16, JCHAIN, GALNT16, TIMP1, SMOC1, AMIGO2, AMPD1, AOC3, CYP2E1, MEF2C, CXCL2, MFAP4, VWA2, LRRN1, INSYN2B, SFRP2, MAPK1, AVPR1A, AMOTL2, CCND3, CLSTN3, NMRK2, TBX4, CGB1, PVALB, KLF2, ABCB1, CGB5, MUCL3, IL1B, APOC2, TFF2, RPS6KB1, ACAT1, MUC5B, NPY1R, CHCHD6, SELE, PPARGC1A, NOX4, SPRR2B, ANGPTL4, ST3GAL1, CDK2, CYP2C8, CHRM2, FAM47E, COX6A2, ASB10, CORO6, PLN, DGAT2, KLHL31, GABRA4, INS, GMNC, PGM5, PPARD, SPON1, IQCH, CDKL1, DLG1, DEPP1, DUSP10, LEP, C5AR1, OBSCN, DHRS7C, XIRP2, STAC3, CADM2, FAT4, ATP5F1B, NR1H3, RTL3, TG, MGAM, ADHFE1, MMP12, OPCML, CCND1, SPRR1B, ATF3, MME, SUSD5, MYL1, SLC22A2, RGS7BP, PDK4, PCOLCE2, CD36, GALNT17, CHRNE, RXRA, CCDC85A, MYH2, LRRC39, INMT, NRAP, TXLNB, NOS3, ASB14, NR4A1, SORCS1, PDGFB, WSCD2, LAMA2, TPI1, DEUP1, FPR1, ADAM9, SPRR2F, SLC5A7, ZCCHC18, DERL3, BIRC3, BTN2A2, TFAM, NR1I2, APOB, ACTN2, RGS1, TRIM54, SLC2A5, SCN4B, MZB1, FNDC5, KCNC4, ADIPOQ, ATP1A2, SERPINE1, TTN, SEC31B, VCAM1, FGL1, STX1B, EDN1, LILRA2, ABAT, TNNT1, SLC25A24, APOL6, SVOPL, PLAAT1, AQP7, IL5, RELA, CRHR2, MCIDAS, FJX1, DCAF12L1, MXD1, GEM, NR1H2, GNAT3, NPPB, B4GALNT3, CYP7A1, IL13, SYNPO2, ASB5, VEGFA, MYPN, GP2, SPRR2E, PDE6C, CSRP3, PNMA8B, CNGA3, NKX3-1, IGSF10, CXCR3, NSG2, TGFB1, ABRA, PCLO, BCL2, KLHL13, CTLA4, CLEC4E, RTN2, KCNB1, C4A, KRT84, KRT6B, HSPA1L, HSD3B2, DPY19L2, TUBB3, CCL5, HNRNPDL, PLIN1, CASP3, GSTA2, SLCO5A1, IL10, SMTNL1, SYPL2, SMPX, PXMP2, MYH11, APOA1, SBK2, SLC26A7, IFNG, CALHM5, SMAD9, FOS, NFKBIB, TLE6, THBS1, RB1, CNN1, RICTOR, CLEC4A, MYOM2, MMP7, ZNF117, SLC27A1, SELP, SGCA, ADORA1, CPT1B, SYN1, PSORS1C2, PRKAA1, MYO18B, S100A8, NOX1, TCEAL7, KCNJ13, GPR183, GFRA1, KRT6A, CCL3L1, TNNI2, YIPF7, NUCB2, CRISPLD1, FGF7, HPGD, RORC, ISM2, CXCL12, ADCYAP1R1, SOX10, HSPB7, RSPO1, TRPC3, TNNT3, COG8, CMYA5, PPBP, SPP1, TMEM132C, SOD2, KLK6, TMEM213, PLEK, AREG, SCN2A, FCMR, HIF3A, ITGB1BP2, CXCL3, CYP2B6, REEP3, TGM7, PTGS2, NEB, EDDM3B, CACNA1C, RPL3L, VTN, IL23A, CLEC4D, CDKN1C, ACTC1, RCAN2, PRKCQ, CRH, MLIP, PHEX, PRR33, BCL11A, ZNF681, RGS13, PIEZO2, CCNA1, SLCO2B1, JPH2, GIMAP4, MYH1, ATP2A1, MYOM1, MUC1, GSTP1, PRSS2, SCNN1G, TRIL, SLN, ART1, MTARC1, VLDLR, RETSAT, LDLR, TNNC2, PCDH18, GH1, ZC3H11A, ANGPTL2, DNER, CCNB1, HRC, GPIHBP1, PEG10, ABCA1, FXYD1, EGFLAM, TMEM177, MMP13, EPGN, HTR2B, SOD1, LIPF, PRXL2B, TMEM182, F10, ELOVL4, SMIM10L2A, SPARCL1, EIF5A, GABRA3, FRZB, AGTR2, ACAT2, MYH13, BCHE, CAT, ABCA6, ARMCX2, PDGFRA, CASQ1, SLC17A8, FSCN1, ABI3BP, SPOCD1, FAM184B, SLC25A53, TMEM200B, AJUBA, ITLN1, RPTOR, LMOD3, BHLHA15, SHE, CIDEC, TREML1, RNASE6, PYGM, MSTN, IL4, TRARG1, RGN, CSHL1, TET1, ZDBF2, FAM240B, ACTA1, MB21D2, DGAT1, SGCE, CCNO, RASD2, MAPK3, SPRR2D, MMP8, CEMIP, FOSB, DMBT1, LPL, BPIFB1, THRSP, KCNJ11, S100A9, AGBL1, GEMIN4, RALYL, SGCG, XIRP1, GOT1, TNF, GDF15, CLEC1A, CDKN1A, RGS5, CXCL8, CYP3A4, SULT1C2, NEXN, CKM, SLC2A3, KRT16, TMOD1, BEND5, TM4SF19, PRNP, PAX1, CD84, HMOX1, SLC6A12, DUSP26, ITIH2, ICAM1, CCNA2, ALPK3, CAV1, TBX15, SLCO1B3, ACTA2, GSTT1, ANKRD63, MMP9, BSG, CCN2, JSRP1, BZW1, CSN1S1, LIPC, PPP1R3C, ABCC9, EPHA5, CNTD1, DNAAF2, CABCOCO1, ZKSCAN4, C1QTNF7, CCL7, GPRASP2, TCAP, PKNOX2, XCR1, AGT, FSD2, ISL1, SLC25A34, BACE1, LGI1, MS4A7, AGER, APC2, TDO2, AR, ZFP36, MCEMP1, ADM, CRYM, FBLN1, ERVMER34-1, NOS2, TMEM91, TMOD4, RASL12, ROBO3, DPT, AP1S2, UNC45B, CPZ, MYOZ1, CXCR4, ADAM23, CES1, B4GALNT2, CDKN1B, EPHA3, CHRM1, RIOX1, FOSL1, ABLIM2, ABCB11, FBXO40, GLDN, PLIN2, SNCAIP, MB, ITGA8, GPX3, ABCA4, MAGIX, HILPDA, ACE, HJV, CCL2, PGAM2, POR, ZCWPW1, FBXO43, SLC38A5, ANKRD37, ERBIN, CHIT1, NPY, DES, CAV3, HHATL, MYOM3, EEF1A2, ENO3, MIMS1, CCL3, HPSE2, SCUBE1, HMGCS1, RPS6, FLNC, HBB, CRYAB, DIO3, MYOZ3, RANBP2, EIF4EBP1, VAT1L, SVEP1
Column: 40199_2021_413_MOESM2_ESM.xlsx-Supplementary_Table_S2-Unnamed_4
Caption: current study, we extracted data from 16 proteomics papers available in PCOSBase (Supplementary Table **S1**)  Supplementary file2 (XLSX 535 KB)

Genes (1598): LGALS1, KLKB1, CFB, TPO, ST14, VEGFA, INS, FASLG, SIRT6, CCR7, TOMM70, SAMD9L, KLF15, LITAF, TACSTD2, MRPS18B, GNAI2, MRPS2, NOD2, F10, STK11, RAB1B, DNM1L, NOS3, KLF2, SRPX, PDLIM2, ERICH6, ASPG, MRPL40, SOCS1, CFLAR, APOC3, TNFRSF10B, ACTC1, OPLAH, PLA2G2A, CHL1, DUSP10, IL12B, SLPI, CCL17, SENP8, PODXL, FN1, IDH1, KCNG1, NDUFAF2, ITGA5, AQP1, USP2, TGFB1, GADD45G, IYD, TMEM14C, TOB1, BRSK1, PTEN, TIPARP, MRPL14, ATP5F1E, GCGR, PRDX3, MRPL55, TRPM8, AMPD3, FDPS, MGST3, GRPEL2, TIMM22, GYG1, NCOA6, PDGFRB, GBA3, RBP4, COX7A2, UGT1A1, SCPEP1, SH3BP5, HSPA1L, PDHB, ANGPTL2, GALE, COX7A1, COL6A1, PPP2R1A, NCF2, OSGIN1, NDUFS1, DNAAF2, SFRP2, ECI1, JAK2, PRKAA2, SMIM3, APOC1, ISL1, ETS2, ABCA8, TSC2, FDX1, GNAT3, GCM1, RDH5, NDUFA11, ATP5PD, BIK, NOX4, SLCO3A1, SSTR3, C5AR2, GYS2, FSCN1, LAMB1, GABRG3, CDH1, TP53INP1, ATP5MC3, AFM, PRG4, NEDD9, ACY1, LONP1, CD9, LIPE, GPAT3, MPC2, VDR, RAC1, CEP43, PTGES2, AJUBA, FXYD5, GK, CDK6, MRPS21, THRSP, CITED1, LILRA1, PFKM, TMEM86B, MRPL12, OAT, BTG1, PLSCR2, GUCY1B1, NDUFA6, ESRRA, POR, COX5A, SOCS3, SRXN1, CCT2, PANK1, PHLDB1, SH3TC1, ATP5F1D, EGLN1, MMP16, DLST, SLC51B, FABP1, DEPP1, MLKL, UMPS, CA2, TMPRSS6, UGP2, SCARB1, SERPINB5, NDUFS5, PSAT1, LMNA, CD36, APOA4, F2, LTB, TIMP2, LIPH, TIMM23, CACNA2D1, GOT2, ITGB1, GLO1, GBE1, ENG, CPT1A, DPP9, SLCO2A1, DEDD, PLEKHO1, TPI1, SLC2A3, GDF15, ANXA6, DLAT, ATP5F1A, AJAP1, GLYAT, RORC, NDUFB8, SLC22A5, GCG, CAV2, EP300, RNASE4, POLR1E, S100A6, FGFR2, IL12A, STAR, KRT1, F7, COX6B1, HGF, RHOA, ACO1, MRPS14, FBXO22, PECAM1, CREB1, NEFM, IL1R2, SIRT1, MAP3K6, AKR1D1, LEAP2, RRAS, SMAD2, HSD17B4, PRDX2, ACAD9, MGLL, RPS6KB1, DNAJA3, COX7C, LYZ, PACC1, IL22RA1, ELOVL4, ZFP36, ARHGAP5, REG4, ABCB1, APCDD1, SKAP1, LAMA4, GABPA, IL18RAP, PPARGC1A, MIMS1, CEBPD, GPD1, DMPK, TMT1B, MAP2K2, MRPL13, THBS1, SCD5, FUOM, ANKRD37, SLC22A1, MBL2, CYP8B1, ENO3, ZNF117, COL5A3, CXCL5, NPPA, ZDHHC15, SPP1, PDX1, SLC27A2, TGM2, ASB2, MRPS11, DLG1, LDLR, ACADSB, PDK2, GSTT1, BCAR3, SLC4A4, MIOX, MMP9, FBXO15, RXFP2, MYH7, SLC12A1, DNAJC5B, SERPINE1, PPIL6, MTOR, NDUFB2, ALDOB, MRPS6, PGRMC2, NR1H3, LAMB2, CCNT1, ADAM9, COL6A2, ID4, IL17RB, NDUFA5, SLC37A4, CYBB, STX3, SULF2, UQCRH, GFAP, CYP2A6, NREP, E2F4, GNB1, UQCRC2, IDH3B, MDM2, ISCA1, SCN3A, SLC25A30, ACSL1, CRKL, WDR7, PLA1A, FASN, C8G, CD1D, MFSD2A, ERP27, C8A, CYC1, CKB, CD300LB, CYB5A, TMSB4X, TKFC, CYP2A7, RHOBTB3, PDE7A, PLA2G12B, HADHB, GYS1, CARD14, DIO2, HJV, CYP4F2, TRIB3, HSD17B12, IARS1, VDAC2, PPM1D, BMP4, LTN1, KCNG3, IKBKB, DAP, SLC28A1, DLK1, SFXN3, SUCLA2, MAOA, CCL4, IRS2, TAGLN, AGRN, ANGPTL4, MCRIP2, ALAS1, PC, FSHB, SSTR1, SLCO1B1, LELP1, SOHLH2, UGT1A3, COQ9, CYP1A1, TNFRSF11B, SLC22A10, SLC25A3, AREG, MRPS28, HSD17B7, ATP6V1E1, TRIM54, SERPING1, TBL2, NDUFA7, LETMD1, PLIN4, FBP2, CLSTN2, NDUFV2, DDIT3, APOE, CIDEC, GAPDH, MRPL18, SERPINF1, SURF1, PDK3, NDUFB9, PLIN5, SPHK1, CCL11, INSR, MAPK1, CYP1B1, ABCC2, IGFBP2, CYP26A1, CAPN5, MT-CYB, SLC6A9, CTH, TNFSF12, PER1, SP1, PCK1, OMA1, TSKU, SDHB, AGXT2, MMP2, APLP2, GSTA2, MRPL19, IPCEF1, ALDH2, MCUR1, LPIN1, IGFBP4, QRFPR, RXRG, AKT1, SELPLG, CD300A, DAB1, TFB1M, ACP3, GPAM, PINK1, HMOX1, TIMM10B, TMEM41A, SLAIN1, ALB, SLC22A7, TK1, ADH6, AXIN2, DMAC2L, NINJ1, TMEM171, KCNJ8, CD86, ECH1, LDHA, LYZL1, PAPSS2, KRT20, DHODH, PRAM1, CSF1, CDR2L, UCP2, DDX41, GCHFR, NR1I3, RAB20, RINL, SLCO2B1, NRP1, PTGS2, MRPS15, INSIG1, NSDHL, DECR2, CEBPA, NELL2, LYRM1, OSBPL5, ACMSD, N4BP2L1, ABHD11, CYBA, B3GNT4, SCRG1, TP53INP2, SLC3A2, SLC17A8, NDRG2, LTBP1, NPY, MRPL45, MAFG, AQP7, TOMM40, CCN5, CCNG2, IGF1, NDUFA13, LEP, CDKN1B, MRPL16, SOD1, MTSS1, PDGFB, IAPP, UCP3, DNAJC5G, NDUFS4, TMEM177, AGRP, CATSPERD, AGTR1, TIMM9, ADA, RIOX1, MT-ND1, SLC30A2, MAP1LC3B, MT1A, RPS6, GCLC, ACSL5, NTRK1, CLRN3, SCD, CYP7A1, ADGRG1, TENM2, CP, ITGA2B, SLC25A34, METRN, CGA, ABCD3, GSTA4, SGK2, RND3, ACO2, CS, PPP1R3C, CALHM6, RUNX2, TNF, EDN1, FADS1, BECN1, ANXA1, COX6A1, PYGM, ACAD10, COX8A, SOX13, FZD2, DRC12, CLU, CETN3, LRAT, MRPL57, MRPL48, CXCL11, FSTL1, RNF125, CDK7, FOXA2, FTMT, BIRC5, HACL1, RBPMS, NOCT, ENTPD8, NDUFV1, FGF7, VLDLR, MBP, SDC2, STAT1, IGF2R, AMHR2, MSN, PKM, STAMBP, BDH1, SP7, RBP1, FAM162A, GAS6, PPARGC1B, COX6A2, INHBC, USH1C, SLC38A3, KIF12, CFH, AQP2, ABCC9, REC8, FABP3, AKR1B10, RARRES2, RPUSD2, CD300LF, NDUFB7, RASA3, GEMIN4, YPEL4, PDK4, IGFBP3, COX15, RO60, RAP1GAP, TNNI3, DNASE1L3, MRPL53, HIBCH, SGK1, FJX1, SLC15A1, NFATC2, COX6C, SLC2A4, CLEC14A, FGFR3, SLC25A33, IL4, NOS2, MAPK3, LIPG, NDUFC2, USP43, PCNA, WNT10B, MRPL46, CXCL2, NPPB, ORM1, LIFR, ADSS1, GAS2, SORL1, GPC3, MRPL34, DCXR, AK4, HSD11B1, SKP2, TPR, HBEGF, CHRNA4, SC5D, AGMO, GATA3, LPCAT3, SRC, DECR1, MGST1, ELN, KIAA0040, SCP2, PRODH, IFIT1, MRPL22, HADHA, ACTA2, THBS3, LTBR, GBP2, TACR3, ETFB, CMKLR2, MS4A10, DNAJB7, MMP3, WDR72, FAM241A, LONP2, MAOB, TIMP1, ICAM3, ALPI, BNIP3, EPN3, TFE3, ACTG2, FBXO32, HK2, C1S, MKI67, GALK1, COX7A2L, G6PD, SDHD, GOT1L1, SLC6A18, ANXA2, GPER1, MFAP5, MATN2, TNFRSF11A, CLDN1, PGK1, IMPA2, COCH, IL6, PPP2R5A, SPTAN1, PLPP3, ATOSA, BTBD16, WFS1, GSTM1, ACSM5, TOMM20, MRPL47, ATP5PB, PRKCA, ACAA1, HSPB1, PHETA1, TMOD1, KCNJ4, APOA5, GFRA1, NFKBIA, TGFB2, SFRP1, NID1, PRKAR2B, ATP2B1, TPM1, MARCKS, ST6GAL1, CES2, IL13, CYP2C18, NIBAN1, DAP3, NRP2, CXCL9, P4HA1, YWHAH, STC2, GEM, SPP2, RIT1, COX4I1, CASP4, SELE, HSD3B2, GUSB, MRPL30, ZSWIM2, CCNA2, TOR3A, ALDH8A1, PTPRE, SUCLG1, EIF4EBP1, MB21D2, TGFB3, MRPL9, OTC, ANKRD1, CREBBP, LRRC8A, LRP2, APLN, CROT, MRPL49, MUC2, CDHR1, SLC25A5, FLNB, ACSL3, TM6SF2, ABO, MUC13, CPS1, CDKN1C, DMP1, MRPL44, CERS5, KCNK2, RANBP2, ADH4, RBKS, FIGNL1, CREB3L3, ACOT1, EIF5A, MOG, MRPS18A, FMO3, TFB2M, SHD, MRPL15, MRPL2, GLRX, NDUFS7, FABP4, SLC22A9, PCYOX1, CCL7, SLC26A11, NDUFAB1, CHCHD10, RPIA, CH25H, NAPEPLD, GPR183, PRSS8, FOSL1, PHLDA3, MAPT, G0S2, HSPA2, TBL1X, ATP2B4, ADAMTS1, SELP, ELOVL3, FGFR1, ICAM1, ACSM2A, ALDH3A2, CTTN, CMBL, CLEC3B, LINGO4, SPSB2, RIMS2, FAM13A, GCK, UBE2G2, STEAP4, VDAC1, CRYAB, EMB, MPO, SLN, INPP5F, MSR1, ACSL4, CXCR4, SQSTM1, PPARD, IL5, ENO1, LIPC, PI4K2B, RXRA, HTR3A, PAH, PARM1, GALNT16, MRPS9, NALCN, FAS, SDF2L1, CSRP3, MT-ND4, CBS, NRIP1, ZFP37, ATF3, CLXN, MID1IP1, SIRPB1, QPRT, WWC2, TBC1D21, CCL2, HSPA9, EHHADH, KLF6, AGPS, MSMO1, HILPDA, C4BPB, MRPS17, NOVA1, HSPE1, XIAP, EGLN2, IL33R, ID1, RNASE1, MRPL4, REEP3, TRPM6, NCF1, ACOT12, SSMEM1, ORM2, OGN, PMEPA1, ACADVL, HADH, HPGD, CPT1B, CYP1A2, NPC1L1, PPARA, CDC42, SERINC2, COG8, RGS4, MTMR11, ELK4, BGN, NDUFA8, SREBF1, GPD1L, MLYCD, TIMP3, SORBS1, TCF21, ST3GAL5, PDIA3, HSPD1, TUBB1, PLK3, CGN, ADORA2A, H6PD, CAT, NR4A1, ENPP2, MRPL51, DDIT4, CFD, IL1RAP, CELF2, APAF1, LASP1, DCN, TALDO1, NRF1, MRPL52, STAT3, HAGH, COL1A2, RETN, DDTL, NDUFS2, KRT79, GGTA1, ANXA10, PLAT, OPA1, GSTZ1, NDUFS3, VNN1, PRKCZ, CA5A, SIRT3, GPC1, RAMP1, MRPS34, CCL20, EGF, ABCA1, RORA, ALDH1A2, HP, CCNB1, HAL, CENPU, GSK3B, DHRS9, P4HB, GNL3, PFKFB1, TNFAIP2, SFTPB, OLR1, XIRP1, FYN, CA1, ITGAE, ELMOD3, PALD1, COX5B, CLSTN3, CASP3, SLCO1B3, EGR1, MMP19, ITGA2, PEX19, ARG1, IVD, BZW1, FTL, SLC7A5, SLC2A14, MASP2, CD80, LPL, JAG2, IRS1, ACACA, RPL15, TM4SF4, HPN, TIMM8A, CDK4, DDT, REEP6, NDUFB10, VIM, ATP5PF, PNLIP, SQLE, COL6A3, SLC51A, AGPAT4, LRP11, RLF, LRP1, UQCR11, PON1, DMWD, TIMM10, RAN, CD70, COQ3, CAV1, SLC25A25, TNFRSF21, CPN1, CASP9, GAR1, UNC5B, MYH9, HSD17B10, LMCD1, ADGRG2, NEUROD1, SLC25A24, IL10, PON2, ATP2A2, CALCRL, NDUFA10, MAN1C1, ADGRE1, MTHFR, MRPL43, CHGB, DAO, CD40, GPT, CIDEB, ADRB3, ALOX5, PLK2, CD44, DLGAP2, PDE8A, TMC4, FUT7, DCLK1, IFNG, ECI2, DMC1, NBL1, INHBE, ACAT1, TIMM17A, SLC27A1, ASIC3, LDHB, FOXJ1, TFRC, PRKCB, RGS2, FMO5, PLCXD1, NR3C1, CNN1, LXN, MT-CO1, CCL5, VCAN, ME1, ACADS, SLC7A10, COL1A1, FLNA, SDHA, ELOVL6, MAP4K1, LAIR1, BCL2L1, FRMD4B, ARFGEF2, MOGAT3, PPP1R15A, EHF, TBXA2R, SOD3, SLC2A2, C8B, VIPR1, SPARCL1, CCND2, AGER, MYC, SDHC, CCNL1, ANAPC10, IDE, MCCC1, CRP, CD1A, ACADL, FGF21, MED1, SLC24A2, KMO, WDR12, NARS1, NFE2L2, CXCL8, MRPS16, ARID5A, BGLAP, PHLDA2, CYP2B6, KCNK3, RB1, ASGR2, ACOX1, USP3, CYP2J2, TBC1D2, TMEM14A, OMD, PLAAT3, PTP4A1, PDK1, ARHGEF10, MTTP, ATP5F1B, DUSP1, GPD2, APC2, HSD3B1, SLC2A1, SOD2, CALCB, AMOTL2, SLC29A4, EDNRA, UQCRFS1, PTPN1, SAT1, NT5E, CXCL10, IGF1R, AGT, FKBP5, MGAT4C, PDLIM4, JUN, CSF2RB, CDO1, ANXA3, PDE1A, S100A1, IDH3A, ZNF423, SYT7, MUC5AC, CX3CR1, CSN2, ALDOA, PPP1R1A, ST3GAL1, G6PC1, TP53, CYP2E1, TBC1D4, ADIPOR2, EMP1, DHRS3, MRPL37, UQCRC1, ISG20, REPS2, PNPLA2, ABCG1, STC1, SLC25A26, CXCL12, ESRRG, SLC6A13, TPM3, ADIPOR1, LEPR, NDUFA3, ABCC6, TPM4, NDUFB3, ESR2, THBS2, CIDEA, ADCY3, OIT3, CCN2, COQ8A, CD68, ERBIN, MYORG, MYL7, ADRB2, GSTP1, PTK2, PROZ, TNNT2, RELA, NAMPT, CHPT1, CYP2D6, PPM1G, IGFBP5, RXRB, PBLD, NQO1, DGAT1, ACAT2, CRAT, CTTNBP2, ASPDH, ATP5MF, COL3A1, ACOT2, ALDH1A1, SMAD6, BAG2, ARRDC4, MAPRE3, F5, ASNS, PDLIM1, ETFDH, VCAM1, ATP5ME, TNFSF11, HIF1A, PPCS, JAM2, PHB2, SLC12A8, ITGB3, KLF4, GSN, EPHX2, KIFC2, IL18, PRM2, CES1, HLX, RND1, RARB, XDH, VPS37D, PGAP4, PHLDA1, CCNE1, NDUFS8, FOXO1, VWCE, SOX4, PDHA1, GSDME, MAN1A2, GABARAPL1, FAM111A, PLXNA2, NDUFA1, MT-CO2, HNRNPDL, ACAD8, TLR2, TUBB3, ORAI3, ID2, RPS6KA4, ABHD5, TUBB2A, PRKAA1, ACLY, IL17D, MRAP, ADAM12, LIPA, CITED2, NUDT7, AQP8, H2BC5, BCHE, VASN, ERO1A, AIFM2, LDLRAD4, SUCLG2, IL1R1, ACOT7, BAK1, CYP3A4, ASPA, LIN7A, SNAI3, ABCB9, DLD, HSP90B1, ACACB, PIK3R1, ABCG2, SLTM, TF, NR1H4, GCLM, IFNAR2, ABCB11, NDUFB4, CCND1, MRPS26, NDUFA9, MDH2, CDH13, DEFB1, RNASE3, CKM, CDC20B, BMI1, DLX5, DPYS, FAR2, ALPL, FBN2, AADAC, SPARC, SPINK1, APOB, MMUT, NDUFA2, EML4, HNF4A, FIBIN, EDDM3B, THRB, AKAP12, PCK2, GRSF1, MRPS23, PEX11A, CALML4, KLF5, OGDH, TXNIP, GADD45A, PPARG, INSIG2, PDIA5, CLDN23, ENTPD7, ALDH6A1, ZCWPW2, MRPS5, CTRL, TLR4, PNPLA3, ATP5F1C, ADTRP, MAPK8IP2, AGTR2, CYP4A11, SEMA4A, PLIN1, ENDOG, CHRNG, VEGFD, NCOA1, GDE1, CBR3, PRXL2A, OSTN, MRPL24, TEAD4, MC4R, MAPK4, HAPLN2, TIMM13, HSDL2, COL11A1, GPX1, SLC46A3, BAX, CDK9, CPT2, HMGCS2, MMP10, SLC1A5, BCS1L, CNN2, XBP1, DNAJB9, GOLGA8A, GRPEL1, IDH3G, KL, SLC10A2, ZNF681, HPGDS, PDZK1, TIMM44, GSR, TLR6, SERPINA4, MRPL17, HMOX2, FGR, KGD4, ECHS1, LBP, AGXT, ITGAV, KCNMB2, CYCS, CIMIP2A, ART4, RICTOR, CCND3, GOLIM4, FAM149A, ATP5PO, BBOX1, RDH10, PLBD1, ACAA2, SYTL5, SLITRK4, HIPK2, SLC25A42, CYP2C8, HLA-DRA, TNS1, ALDH9A1, PFKL, SEL1L3, ADM, ZC3H11A, NDN, FMO1, TIMM8B, RAB19, RPS27A, SLC12A2, CAVIN1, RASD2, MFN2, GYPC, PLPP1, FABP5, ZBTB7B, STAT5B, TBX3, CEBPB, JAK1, PARP8, CYP27A1, SERPINE2, COXFA4, CXCL1, EPHX1, GPR18, SULF1, EGLN3, SMAD3, ALDH3B1, CTNNB1, NDUFC1, PCSK6, RFLNB, IL1RN, SNX10, UBB, SLC34A2, HMGCR, RUNX1, IL1B, BCL2A1, MSC, SCAMP1, DGAT2, RPS27L, SMPX, CHRNA6, UCP1, DCSTAMP, PCDH7, APP, TUBA1A, SIK1, PROC, SESN1, ACADM, FBP1, PLIN2, COMMD5, RCOR2, UQCRB, TFF1, ETNK2, RAB15, TFAM, EDNRB, EEIG1, COL4A1, CCNC, HSPA5, ETFA, IMMT, MRPL50, BAD, IL10RB, ABCG5, RFXAP, TIMM17B, NID2, AASS, NR1I2, STUB1, AIF1, CCL3, MXD1, ACTB, VEGFB, ADIPOQ, KEAP1, ADCY1, ESPN, TH, PTGIS, EGFR, BMP2, LAMP1, FUT1, MRPS25, ECE1, NDUFB11, PYGL, CDK2, SIRPA, GCKR, NDRG1, MAP2K1, F12, CYP4B1, KCNMA1, FOS, SELENOP, CDKN1A, NDUFB5, SLC25A20, FGG, NUAK1, ATP5MG, PLTP, CYP2C9, RETSAT, BCL2, CGB3, PRDM16, FTCD, DUSP5, GNB3, AHR, GABPB1, CX3CL1, PKLR, SULT1A1, ABAT, AVPR1A, MRPL35, CYP17A1, LCN2, BMF, GCH1, COLQ, ABHD1
Column: 40199_2021_413_MOESM2_ESM.xlsx-Supplementary_Table_S2-Unnamed_5
Caption: current study, we extracted data from 16 proteomics papers available in PCOSBase (Supplementary Table **S1**)  Supplementary file2 (XLSX 535 KB)

Genes (113): PGR, IL18, ALB, ALDH4A1, MTF1, AR, MT1A, PON3, SLC22A5, CYBB, CASP9, CYP7A1, SLC12A2, GSR, ABCC3, SLC22A1, ABCC2, SLCO2B1, SLC39A1, FSHB, IFNG, CDKN2A, NPPB, IL6, ETS1, CASP3, ADIPOQ, IL10, UGT1A6, CSF2, CASP8, SOD1, NR3C1, FABP4, GSTM3, CAPN1, ACE, LHB, MGST1, AGT, NFE2L2, HSD11B2, SGK1, ACTA2, CYP3A4, CTF1, SLC22A2, CYP2C8, OLR1, SLC30A1, TNF, CYP11B2, ACE2, NR1I2, IL2, CAV1, SLC22A3, CXCL1, FGF2, ABCB11, GPER1, AGTR1, UGT1A1, UGT1A9, ALDH8A1, NCF2, AQP2, ABCB1, TNC, COL3A1, BAX, ABCG8, SERPINE1, ABCG5, ALPL, BCL2L1, JAK2, UGT1A5, ALDH1A1, BCL2, HIF1A, MPO, CCN2, HPSE, PLAT, RAC1, CAST, VEGFA, SLCO2A1, IL1B, AGTR2, UGT1A7, REN, PPARA, GAS6, POMC, TGFB1, BAD, SLC22A4, ALDH1B1, INS, GCLC, DHRS3, GSTM2, CASP7, MMP9, NR3C2, HMOX1, GSTM1, TIMP1, AHR, NPPA, GSTM5
Column: 40199_2021_413_MOESM2_ESM.xlsx-Supplementary_Table_S2-Unnamed_6
Caption: current study, we extracted data from 16 proteomics papers available in PCOSBase (Supplementary Table **S1**)  Supplementary file2 (XLSX 535 KB)

Genes (13): CALR, FN1, FGA, APP, FGG, ALB, KNG1, APOA1, BDNF, GC, SERPINC1, F2, NGF
Column: 40199_2021_413_MOESM2_ESM.xlsx-Supplementary_Table_S3-Supplementary_Table_S3-_Each_column_represents_the_proteins_available_in_one_PCOS_MCODE_cluster
Caption: current study, we extracted data from 16 proteomics papers available in PCOSBase (Supplementary Table **S1**)  Supplementary file2 (XLSX 535 KB)

Genes (17): SERPINA1, EGF, SPARC, PLG, PDIA6, A1BG, TTR, RCN1, APOA4, PRKCSH, P4HB, AMBP, HSP90B1, RBP4, VEGFA, TGFB1, AGT
Column: 40199_2021_413_MOESM2_ESM.xlsx-Supplementary_Table_S3-Unnamed_1
Caption: current study, we extracted data from 16 proteomics papers available in PCOSBase (Supplementary Table **S1**)  Supplementary file2 (XLSX 535 KB)

Genes (18): GANAB, PSMC3, HSPD1, PSMC6, MDH1, ANXA5, HSPA5, EEF1A1, VDAC1, HYOU1, TALDO1, CCT8, ATP5PF, BCL2L1, HSPB1, ACO2, MDH2, PKM
Column: 40199_2021_413_MOESM2_ESM.xlsx-Supplementary_Table_S3-Unnamed_2
Caption: current study, we extracted data from 16 proteomics papers available in PCOSBase (Supplementary Table **S1**)  Supplementary file2 (XLSX 535 KB)

Genes (15): FGG, FN1, VEGFA, TALDO1, EGF, ALB, FGA, RBP4, P4HB, MDH2, PKM, PLG, VDAC1, BCL2L1, TGFB1
Column: 40199_2021_413_MOESM2_ESM.xlsx-Supplementary_Table_S12-Unnamed_3
Caption: current study, we extracted data from 16 proteomics papers available in PCOSBase (Supplementary Table **S1**)  Supplementary file2 (XLSX 535 KB)

Genes (10): KNG1, ALB, PLG, FGA, FGG, VEGFA, EGF, APOA1, P4HB, FN1
Column: 40199_2021_Article_413.nxml--The_human-readable_label_name
Caption: main groups. First, we selected the most crucial molecules of the PPI (hub-bottlenecks) (Table **2**)  The List of 10 top hub proteins with the highest degreesALBFN1VEGFAFGAEGFPLGFGGKNG1P4HBAPOA1

Paper: PMC8416576
